Paper: PMC8966400
Gene lists read by software from the paper's tables and supplementary files (Rummagene). Names were converted to human gene symbols, whatever the organism studied; row order is not kept.

Column: v1.xml-Extended_Data_Table_1-Unnamed_0; v1.xml-Extended_Data_Table_2-Unnamed_0
Genes (34): PDXDC1, ASAP1, SAFB, MZT1, RARS1, FAM3A, EVC, GXYLT1, SKP1, PNISR, AVL9, DYRK1A, MRPL45, GNAQ, MEMO1, GCFC2, MMS22L, SSBP1, FHOD3, DDX42, CYB5B, SKA2, MAN1A2, STRADB, HTT, SF3B3, ERGIC3, SPIDR, WDR27, CIP2A, WNK1, ZMYM6, RAF1, FERRY3

Column: v1.xml-Extended_Data_Table_3-gene
Genes (35): FOXM1, MAN1B1, BAIAP2, RAP1A, TNRC6A, CEP57, STRN3, ADAM12, CCT7, CSF1, ERGIC3, AKT1, EPN1, SREK1, ABHD10, DLGAP4, RAB23, LARP7, APLP2, GGCT, MRPL39, CCNB1IP1, AXIN1, PRKACB, ATG5, HSD17B4, GRAMD2B, RCC1, LRRC42, ARMCX6, PCBP4, MADD, ANXA11, APPL2, PPHLN1
